Paper: PMC7987943
Source: Rummagene, which extracts columns of genes from supplementary tables. Genes are given as human symbols even where the study used another organism, and not in the table's order.

Column: DataSheet_2.xlsx-Supplementary_Table_1-Supplementary_Table_1_Pairs_upregulated_in_B_cells
Caption: pairs were detected in total (see Materials and Methods, Figures 2A, B, S3A, B, **Tables S1, S2**)  Click here for additional data file
Genes (22): ADAM17, ANGPTL2, APP, BMP2, CEACAM6, CTHRC1, DSC2, DSC3, EFNB1, EFNB2, GNAI2, HRAS, IRAK4, JAG1, MDK, NTNG2, RGMA, SEMA3F, SLIT2, SORBS1, TGFB2, UBC

Column: DataSheet_2.xlsx-Supplementary_Table_1-Unnamed_1
Caption: pairs were detected in total (see Materials and Methods, Figures 2A, B, S3A, B, **Tables S1, S2**)  Click here for additional data file
Genes (21): ACVR2B, BMPR2, CEACAM1, DSG2, EPHB3, FZD6, GPC2, INSR, ITGA5, LDLR, LRRC4, NOTCH3, NRP2, PLXNA3, S1PR4, SDC1, SDC2, TGFBR1, TIE1, TLR6, TNFRSF21

Column: DataSheet_2.xlsx-Supplementary_Table_2-Supplementary_Table_2_Pairs_downregulated_in_B_cells
Caption: pairs were detected in total (see Materials and Methods, Figures 2A, B, S3A, B, **Tables S1, S2**)  Click here for additional data file
Genes (25): ANXA1, CCL5, CD14, CD36, CD55, CLEC2B, HP, ICAM3, IL18, IL1RN, KLRB1, LGALS1, LRPAP1, LY86, LYZ, PSAP, PSEN1, S100A8, S100A9, SELPLG, SERPINA1, THBS1, TYROBP, VCAN, VIM

Column: DataSheet_2.xlsx-Supplementary_Table_2-Unnamed_1
Caption: pairs were detected in total (see Materials and Methods, Figures 2A, B, S3A, B, **Tables S1, S2**)  Click here for additional data file
Genes (21): ASGR2, CD180, CD36, CD44, CD48, CLEC2D, CR1, CXCR3, FPR1, FPR2, IL1R2, ITGAL, ITGAM, ITGB2, KLRF1, LRP1, NOTCH2, PTPRC, SELL, TLR4, TREM1

Column: DataSheet_2.xlsx-Supplementary_Table_3-Supplementary_Table_3_Pairs_in_B_myeloid_cells
Caption: pairs were detected in total (see Materials and Methods, Figures 2A, B, S3A, B, **Tables S1, S2**)  Click here for additional data file
Genes (10): ADAM17, GNAI2, LIN7C, MDK, NRTN, PTH2, RGMA, SEMA3F, SORBS1, UBC

Column: DataSheet_2.xlsx-Supplementary_Table_3-Unnamed_1
Caption: pairs were detected in total (see Materials and Methods, Figures 2A, B, S3A, B, **Tables S1, S2**)  Click here for additional data file
Genes (11): ABCA1, ADRB2, BMPR2, GPC2, INSR, ITGA5, LDLR, PLXNA3, RET, S1PR4, TGFBR2

Column: DataSheet_2.xlsx-Supplementary_Table_4-Supplementary_Table_4_Pairs_in_myeloid_B_cells
Caption: pairs were detected in total (see Materials and Methods, Figures 2A, B, S3A, B, **Tables S1, S2**)  Click here for additional data file
Genes (15): ADAM17, B2M, CTHRC1, DSC3, EFNB1, EFNB2, HRAS, IL15, IRAK4, LAMB1, MDK, RGMA, SEMA3A, UBC, VEGFB

Column: DataSheet_2.xlsx-Supplementary_Table_4-Unnamed_1
Caption: pairs were detected in total (see Materials and Methods, Figures 2A, B, S3A, B, **Tables S1, S2**)  Click here for additional data file
Genes (17): BMPR2, CD3D, CD3G, DSG2, EPHB3, FZD6, GPC2, HLA-F, IL15RA, ITGA5, ITGB4, LDLR, NRP2, SDC1, SDC2, TLR6, TYRO3
